Gene lists read by software from the paper's tables and supplementary files (Rummagene). Names were converted to human gene symbols, whatever the organism studied; row order is not kept.

Genes (6): IL10, IL17A, IL22, IL4, IL6, TNF
Column: 41564_2023_1385_MOESM13_ESM.xlsx-ExtDataFig4a-j-Assay

Genes (6): BAG6, C6orf47, CLIC1, GPANK1, MSH5, PRB3
Column: 41564_2023_1385_MOESM11_ESM.xlsx-ExtDataFig2c-Group2

Paper: PMC10234813
